Paper: PMC12868817
Gene lists read by software from the paper's tables and supplementary files (Rummagene). Names were converted to human gene symbols, whatever the organism studied; row order is not kept.

Column: 41467_2025_68027_MOESM9_ESM.xlsx-Supplementary_Fig6a-BATF2
Genes (6): CXCL9, ISG15, IFNB1, IFIT2, OASL, CXCL10
